Paper: PMC4857275
Source: Rummagene, which extracts columns of genes from supplementary tables. Genes are given as human symbols even where the study used another organism, and not in the table's order.

Column: 13068_2016_Article_514.nxml--Name
Caption: DNA fragments were amplified by PCR using the primers listed in Table **2**  List of primers usedp1p2p3p4, p14p5p6p7, p17p8p9p10p11p12p13p15p16p18p19p20p21
Genes (9): CDKN2D, EXOSC1, EXOSC10, EXOSC6, EXOSC8, EXOSC9, MRPL28, TCEAL1, TPPP3
